Source: Rummagene, which extracts columns of genes from supplementary tables. Genes are given as human symbols even where the study used another organism, and not in the table's order.

Genes (158): ALPL, AMH, APLNR, ASF1B, ASPM, ASTN1, AURKB, BCL2, BIRC5, BUB1, BUB1B, C2, C2CD4B, CCBE1, CCNA2, CCNB1, CCNB2, CD163, CDC20, CDC6, CDCA2, CDCA3, CDCA7, CDCA8, CDT1, CENPA, CENPE, CENPF, CENPK, CEP55, CKAP2, CKS2, CNTNAP3, COLEC11, COX6B2, CPA3, CSF2RB, CXCL14, CYBB, CYP11A1, DCTPP1, DEPDC1, DIAPH3, DLGAP5, DUT, E2F1, E2F8, ECT2, EMID1, ERCC6L, ESCO2, ESM1, ESPL1, EXO1, FAM167B, FANCD2, FOXM1, GABRB2, GSTA1, GSTA2, GSTA5, GTSE1, HJURP, HPGD, HSD17B1, HSD3B1, IGSF10, IGSF9B, IHH, IL17RB, INHA, INSL3, IRS2, IRS4, ITGAM, JSRP1, KIF11, KIF15, KIF18B, KIF20A, KIF22, KIF23, KIF2C, KIF4A, KIFC1, KRT18, MAL2, MASP1, MASTL, MDGA2, MELK, MGARP, MIS18A, MIS18BP1, MITF, MKI67, MMP3, MMP9, MMRN1, MND1, MPEG1, MRC1, MT1E, MXD3, MYBL2, MYBPC3, NCAPG, NDC80, NEIL3, NEK2, NFASC, NOTCH2, NRCAM, NRP2, NT5C, NUF2, NUSAP1, OPCML, ORC1, OTOS, OVOL1, PBK, PCDH9, PCLAF, PIMREG, PLVAP, PLXNA4, PPP1R1A, PTTG1, RECQL4, RELN, RRM2, S100A2, SCN3A, SETBP1, SHCBP1, SKA3, SLC25A5, SLC45A3, SPAG5, SPC24, SPP1, TACC3, TCF19, TENM2, TENM4, TGFBR3, THSD4, TMEM88, TNNI1, TOP2A, TPX2, TROAP, TTK, UBE2C, UHRF1, WNT5A, ZNF516
Column: 10815_2024_3038_MOESM1_ESM.xlsx-DEGs_in_VT_vs_FT-Unnamed_1

Genes (149): ABCA10, ADAD1, ADAM22, ADAMTS17, AKR1C4, ANKRD34B, ARHGAP30, ARHGAP45, ATP8A1, BDKRB2, BRINP2, BTNL9, C1QA, C1QC, C2, C3, CA9, CCDC42, CCNA2, CD163, CD53, CDH17, CHODL, CLCA2, CPA3, CSF1R, CSRP3, CTNND2, CX3CL1, CXCL10, CXCL2, CXCL3, CXCL5, CXCL8, CYP1A1, CYP26B1, CYTIP, DEPDC1, DGKK, DNAH11, DOCK2, DRC7, EVI2B, EXO1, F13A1, F3, FAM180A, FBP2, FCGR3A, FMNL1, FOLR2, FREM1, GALNT15, GJA5, GPC3, GSTA2, GTSF1, H2AC25, HHIP, HOXA4, HOXB2, HOXB3, HPGD, HPSE, HS3ST1, HSPA6, IGFBP1, IL17RB, IL1RN, IL20RA, IL6, INSL3, IQGAP2, IRS4, ITGAL, ITGAM, ITGB2, ITGBL1, KCTD12, KIRREL3, KRT18, KRT7, LAMB3, LAMC2, LHCGR, LRRN1, LVRN, MAEL, MEDAG, MMP3, MPEG1, MRC1, MSR1, MTUS2, MYBL2, MYO5B, NCKAP1L, NFASC, NKG7, NLRP14, NOBOX, NPM2, NRCAM, NTS, OPCML, OTOR, OTOS, OVOL1, PAQR7, PCLAF, PCSK6, PHACTR3, PIMREG, PLD5, PLXDC1, PODXL2, PPL, PROX1, PTGS2, PTPN6, PTPRC, PTPRZ1, PTX3, RELN, SAMSN1, SAXO1, SCN3A, SERPINB6, SFRP4, SHANK2, SLC30A3, SOD2, SORCS1, SORL1, SPI1, SPN, SPP1, SV2B, TDRD5, THBS4, TMEM156, TNNI1, TRPM2, TXNIP, WDFY4, WNT2, XCL1, ZP3, ZP4
Column: 10815_2024_3038_MOESM1_ESM.xlsx-DEGs_in_VTC_vs_FTC-Unnamed_1

Genes (932): ABAT, ABCA10, ABCA6, ABCA9, ABCB4, ABCC8, ABCC9, ABRACL, ACSBG1, ACSL4, ACSS1, ACTA2, ACTN2, ADAM12, ADAM19, ADAM22, ADAM23, ADAM33, ADAM8, ADAMDEC1, ADAMTS1, ADAMTS5, ADAMTS9, ADAMTSL1, ADCY5, ADCYAP1, ADGRG6, ADM, ADRA1B, ADRA2A, AGO2, AIF1, AK4, AKAP7, ALCAM, ALDOA, ALS2CL, AMH, AMN1, AMPD3, AMPH, AMY2B, ANGPT2, ANGPT4, ANGPTL4, ANGPTL6, ANKRD1, ANKRD2, ANKRD29, ANKRD33, ANKRD34B, ANKRD37, ANKRD55, ANKRD9, ANLN, ANO4, ANPEP, ANXA8L1, AP3B2, APCDD1, APLN, APOA1, APOD, AR, ARG2, ARHGAP18, ARHGAP22, ARHGAP27, ARHGAP33, ARHGEF26, ARNT2, ARRDC2, ARSI, ARSJ, ART4, ASAP3, ASPHD2, ASPM, ASTN1, ATF7IP2, ATG9B, ATOH8, ATP11A, ATP1B2, ATP2C2, ATP8A2, AXIN2, B3GNT8, BAMBI, BAZ1A, BCAT1, BCL6B, BCL7A, BDKRB1, BDKRB2, BEGAIN, BEX5, BHLHE40, BHLHE41, BIRC3, BMP1, BMP2, BMP6, BNIP3, BOC, BTC, BTNL9, C1QA, C1QB, C1QC, C1S, C2CD4B, C7, CA2, CA3, CA4, CA9, CABLES1, CABP1, CADM4, CALHM5, CAMK2N1, CAND2, CAPG, CASKIN1, CASP3, CASZ1, CAVIN2, CBLB, CCDC141, CCDC152, CCDC170, CCDC18, CCDC190, CCDC8, CCL2, CCL21, CCNB1, CCND1, CCNYL1, CD163, CD3E, CD44, CD52, CD74, CD9, CDC42EP2, CDCA7L, CDCP1, CDH1, CDH17, CDH3, CDH6, CEMIP, CENPA, CEP170B, CERS4, CFD, CFI, CHAC1, CHAD, CHD7, CHODL, CHRDL1, CHST1, CHST15, CIART, CIITA, CIMIP2B, CKS2, CLU, CMTM8, CMYA5, CNTNAP3, COCH, COL14A1, COL15A1, COL4A3, COL4A4, COL5A3, COL9A3, COLEC11, COLQ, COQ8A, CORO2A, CORO6, COX6B2, COXFA4L2, CP, CPA3, CPE, CPNE5, CRABP2, CRB2, CREG2, CRELD2, CRISPLD1, CSF1, CSRP3, CST3, CSTB, CTHRC1, CTSK, CTSL, CTSW, CX3CR1, CXCL10, CXCL12, CXCL2, CXCL5, CXCL8, CXCR4, CYB5R2, CYP26B1, CYP27B1, CYP4V2, DAPL1, DCLRE1B, DDIT4, DDT, DENND3, DEPDC1, DEPP1, DGKK, DIAPH3, DKK2, DLL4, DNA2, DNAI7, DNER, DOCK2, DOK5, DOT1L, DRC7, DSG2, DUSP1, DUSP26, DUSP4, DUSP5, DYNLRB2, DZANK1, DZIP3, E2F8, ECI1, ECM2, ECRG4, EDA, EDEM1, EDNRB, EEPD1, EFCC1, EFEMP1, EFHD1, EFNA4, EGFLAM, EGLN3, EGR1, EIF4EBP1, ELL2, ELN, EMILIN3, ENC1, ENO1, ENO2, ENPEP, ENPP1, ENPP6, ENTPD1, ENTPD4, EPHA7, EPHX1, EPOR, ERBB3, ERO1A, ESM1, ESPN, ESR1, ESR2, ETV4, F2RL1, F2RL2, FABP3, FABP7, FADS3, FADS6, FAHD2A, FAM13A, FAM13C, FAM162A, FAM167A, FAM167B, FAM174B, FAM20A, FAM216B, FAM43A, FAP, FARP2, FAT3, FATE1, FBLN5, FBLN7, FBP2, FBXL22, FBXO44, FCGR3A, FERMT1, FGF12, FGF23, FGFR1, FGL1, FGL2, FHIP1A, FLVCR2, FMN1, FMNL1, FN1, FNIP2, FOLR2, FOS, FOSB, FOSL1, FOXL2, FREM1, FRRS1, FRZB, FSCN1, FYB1, FZD5, GAL, GALE, GALNT15, GAPDH, GARNL3, GARS1, GAS1, GAS2, GAS6, GATA5, GATM, GBE1, GBP4, GCH1, GCNT1, GDAP1, GDF15, GFAP, GFPT2, GFRA2, GIMAP4, GIMAP7, GJA1, GLI1, GLIPR1, GLRB, GNA14, GNAO1, GPAM, GPC1, GPC3, GPC5, GPI, GPM6A, GPR21, GPR4, GPR50, GPR68, GPRIN3, GRB10, GRB14, GRIA3, GRIA4, GRIP2, GSDME, GUCY1A1, GYS1, H4C4, HAS2, HBEGF, HBM, HFM1, HHIP, HIF1A, HIF3A, HIPK4, HK2, HLF, HMGA1, HMOX1, HOMER3, HOPX, HPCAL1, HRC, HSD11B1, HSD3B7, HTRA3, IBSP, IER3, IER5L, IFI30, IFI44, IFI44L, IGF1, IGF2BP2, IGFBP1, IGFBP2, IGFBP3, IGFBP6, IGLON5, IGSF9B, IHH, IL13RA1, IL17RB, IL1RAP, IL33, IL36A, IL4R, IL6, INHA, INSYN1, INTS6L, IRAG1, IRS2, IRS4, ISG20, ISLR, ISLR2, ISM1, ITGA11, ITGA2, ITGA5, ITGA7, ITGA8, ITGAL, ITGBL1, ITIH4, ITIH5, JCHAIN, JPH1, JPH4, JSRP1, JUN, KBTBD11, KBTBD12, KCNAB1, KCNB2, KCNC4, KCNE4, KCNJ15, KCNK12, KCNMB4, KCNN2, KCNQ1, KDM3A, KIF19, KIF1A, KIT, KLF15, KLHDC8B, KLHL25, KLHL38, KLK1, KLK10, KLK12, KRT18, KRT8, LAMC2, LARGE2, LDHA, LGI2, LGI4, LHX9, LIF, LMCD1, LMOD1, LONP1, LOXL2, LOXL4, LRATD1, LRIG3, LRP3, LRRC17, LRRC3B, LRRC8E, LRRN1, LTB4R, LTB4R2, LTBP4, LTC4S, MAFF, MAGEE2, MAL, MAMLD1, MANF, MANSC1, MAOB, MAP1LC3C, MAP2K3, MAP3K7CL, MAP6D1, MAP7, MARCHF3, MATN2, MDGA2, MDK, MEDAG, MEGF10, MEOX1, MFAP2, MFAP4, MGAT4C, MGAT5B, MGP, MID2, MIF, MILR1, MITF, MKKS, MKNK2, MKS1, MMP1, MMP13, MMP19, MMP3, MMP9, MNMIP1, MNS1, MOB3B, MPEG1, MPI, MPIG6B, MPP7, MPPED2, MRAP2, MRPL45, MRPS6, MSC, MT1E, MT2A, MTARC2, MTHFD1L, MTHFD2, MTSS1, MUSTN1, MX1, MYH11, MYLIP, MYO5A, MYO7A, MYOC, MYOCD, MYOM1, MYRIP, N4BP3, NALCN, NAV3, NCF2, NCKAP1L, NDRG1, NEXMIF, NFKBIZ, NIBAN2, NKAIN1, NKD1, NLRC3, NOSTRIN, NOX4, NPNT, NPR3, NPTXR, NR1H4, NR4A1, NR4A3, NRARP, NRG2, NRIP2, NRIP3, NRK, NTMT1, NTNG1, NTRK2, NTS, NUP210, NXPH4, ODAD2, ODC1, OLFML1, OLR1, OMD, OSMR, OSR2, OTOR, OTULINL, OVOL1, P4HA1, P4HB, PAPPA, PARP3, PAX8, PCBD1, PCDH1, PCDH12, PCDH18, PCDH9, PCK2, PCSK1N, PCSK2, PCSK4, PDE4B, PDE7B, PDE9A, PDK1, PDLIM3, PECAM1, PELI3, PENK, PFKFB3, PFKL, PGAM1, PGF, PGK1, PGM5, PGP, PHGDH, PHLDA1, PI16, PIK3CG, PIK3IP1, PIMREG, PKIA, PKIB, PKM, PLA2G4A, PLA2G4B, PLAC9, PLAU, PLAUR, PLCB4, PLCXD3, PLEKHA6, PLEKHA7, PLEKHF1, PLIN2, PLN, PLOD2, PLPP2, PLTP, PM20D1, PMEL, PNMA8A, PODN, POSTN, PPFIBP2, PPM1K, PPP1R1A, PPP1R1B, PPP1R3C, PRDM1, PRDM6, PRELP, PRKAG3, PRND, PROCA1, PRR15, PRR5L, PRR7, PRRT1, PRRX1, PRRX2, PRSS23, PSAT1, PSD, PSPH, PTCH1, PTGES, PTGS2, PTPN22, PTPN5, PTPRC, PTPRE, PTPRF, PTPRN, PXMP2, PYCARD, QPCT, QRFPR, RAB33A, RADIL, RAI14, RAI2, RALYL, RAMP3, RANGRF, RASGEF1B, RASGRF2, RASL11A, RBFOX3, RBM43, RCAN1, RDH11, RELL1, REN, RENBP, RERGL, RGCC, RGMA, RGS1, RGS11, RGS22, RGS9, RHBDF2, RHBDL2, RHOBTB1, RIC3, RIMKLA, RIMS1, RNASE6, RNF126, RNF128, ROBO3, ROR1, RORA, RPRM, RRM2, RSAD2, RSPO3, RTKN2, RTP4, RUBCNL, RUNDC3B, RXFP1, RYR1, RYR3, S100A11, S100A14, S100A2, S100A4, SAXO6, SBSPON, SCARA5, SCG2, SCG5, SCN1B, SCN4B, SCN7A, SCRN1, SCUBE2, SCUBE3, SDC1, SDCBP2, SDF2L1, SELENBP1, SELP, SEMA3C, SEMA3F, SEMA3G, SEMA5B, SEMA6B, SEMA7A, SERPINE1, SESN1, SETMAR, SFRP2, SFRP5, SGCD, SGMS2, SH2B3, SHBG, SHC4, SHISA2, SHMT2, SIGLEC10, SIMC1, SLAMF8, SLC10A4, SLC13A3, SLC16A3, SLC16A6, SLC16A7, SLC17A9, SLC19A3, SLC1A1, SLC1A5, SLC24A3, SLC25A5, SLC2A1, SLC2A3, SLC2A6, SLC38A1, SLC38A5, SLC39A8, SLC40A1, SLC41A1, SLC43A3, SLC4A1, SLC4A11, SLC5A8, SLC60A1, SLC6A17, SLC6A9, SLC7A11, SLC8A3, SLCO2A1, SLCO2B1, SLCO4A1, SLIT3, SLITRK6, SMAD7, SMOC1, SMOC2, SNAI1, SOCS1, SORBS1, SOX18, SOX9, SP4, SPARCL1, SPC24, SPCS3, SPHK1, SPP1, SPRED3, SPRY4, SRL, SRRM3, SRXN1, ST3GAL1, ST3GAL4, ST6GALNAC4, STAC, STAC2, STC1, STC2, STEAP1, STK31, STUM, SULF2, SUSD1, SUSD2, SUSD4, SVEP1, SYN1, SYNDIG1, SYNPO2, SYT1, TAC3, TAGAP, TBC1D9, TBXAS1, TCEA3, TEAD4, TEKT2, TENM2, TET3, TF, TFR2, TGFB1, THRA, THSD4, TIMP4, TIPE1, TLL2, TM4SF18, TM6SF2, TMEM107, TMEM132E, TMEM158, TMEM176A, TMEM176B, TMEM190, TMEM26, TMEM45A, TMEM63B, TMEM65, TMEM8B, TNFAIP6, TNFRSF12A, TNFRSF19, TNFRSF6B, TNFSF18, TOX, TP53I11, TP53INP2, TPI1, TREM1, TRIB1, TRIB3, TRIM16, TRIM9, TRPC6, TSPAN18, TSPAN33, TSPYL4, TTYH2, TUBA1C, TUBB3, TXNIP, TXNRD1, UBD, UBE2C, UBTD1, UGT8, UNC13C, UNC5B, UNC80, UPP1, VEGFA, VGF, VGLL3, VIPR2, VLDLR, VNN1, VSTM2L, VWA5A, WASF3, WDR45B, WDR97, WFIKKN2, WIPF3, XCL1, XYLT1, ZBTB16, ZBTB42, ZBTB7B, ZDHHC7, ZFP62, ZFPM2, ZKSCAN7, ZNF32, ZNF704, ZNF839, ZNF84, ZSCAN23
Column: 10815_2024_3038_MOESM1_ESM.xlsx-DEGs_in_FTC_vs_FT-Unnamed_1

Genes (1064): A4GALT, ABAT, ABCA10, ABCA6, ABCA9, ABCB4, ABCB9, ABCC8, ABCC9, ABCG1, ABTB1, ACKR3, ACSBG1, ACSL4, ACSS1, ACTA2, ACTN2, ADAD1, ADAM12, ADAM19, ADAM22, ADAM23, ADAM33, ADAM9, ADAMDEC1, ADAMTS14, ADAMTS15, ADAMTS4, ADAMTS5, ADAMTS9, ADAMTSL2, ADCY5, ADCY8, ADCYAP1, ADGRD1, ADGRG2, ADGRG6, ADHFE1, ADM, AEN, AFAP1, AFAP1L1, AGO2, AIF1, AK4, AKAP7, AKR1C4, ALCAM, ALDH1A3, ALDOA, ALPL, ALS2CL, AMH, AMN1, AMPD3, AMPH, AMY2B, ANGPT2, ANGPT4, ANGPTL4, ANGPTL6, ANKRD1, ANKRD2, ANKRD29, ANKRD33, ANKRD34B, ANKRD37, ANKRD52, ANKRD55, ANKS6, ANO4, ANO6, ANXA8L1, AP3B2, APCDD1, APLN, APLNR, APOA1, APOD, AQP1, ARHGAP18, ARHGAP27, ARHGAP30, ARHGAP33, ARHGAP35, ARHGAP42, ARHGAP45, ARMC12, AS3MT, ASB1, ASPHD2, ASTN1, ATF7IP2, ATOH8, ATP11A, ATP13A3, ATP2C2, ATP6V1C2, ATP7A, ATP8A1, ATP8B1, AXIN2, B3GNT8, B4GALNT4, BACH1, BAIAP2L1, BARX1, BBIP1, BCAT1, BCL2L11, BCL6B, BCR, BEGAIN, BEX5, BHLHE40, BHLHE41, BMP2, BMP6, BNIP3, BOC, BRINP1, BRINP2, BTC, BTNL9, C1QA, C1QB, C1QC, C1QTNF6, C1R, C1S, C4A, CA14, CA2, CA3, CA4, CA9, CACNG7, CADM3, CADM4, CAPN6, CASP8, CAVIN2, CBL, CBLB, CCBE1, CCDC152, CCDC170, CCDC18, CCDC190, CCDC42, CCDC8, CCL21, CCN1, CCND1, CCNI2, CCNYL1, CD163, CD274, CD276, CD3E, CD52, CD53, CD74, CD93, CDC42EP2, CDC42EP3, CDCP1, CDH17, CDH3, CDH5, CDKN1A, CEBPD, CEMIP, CEMIP2, CEP126, CEP170B, CEP72, CERS4, CERS6, CFAP126, CGN, CGNL1, CHAC1, CHAD, CHD7, CHGA, CHL1, CHODL, CHRD, CHRDL1, CHST1, CHST15, CIART, CIITA, CIMIP2B, CLCA2, CLCN5, CLDN15, CLK4, CMBL, CNNM4, CNTNAP3, COCH, COL14A1, COL4A3, COL4A4, COL5A3, COL9A3, COLEC11, COLQ, COQ8A, CORO1A, CORO2A, CORO6, COX6B2, COXFA4L2, CP, CPA3, CPNE5, CPQ, CPT1C, CPXM2, CPZ, CRABP2, CRB2, CREG2, CRISPLD1, CSF1, CSF1R, CSF2RB, CSRP3, CST3, CSTB, CTHRC1, CTNND2, CTSK, CTSL, CTSW, CX3CL1, CX3CR1, CXCL10, CXCL12, CXCL14, CXCL3, CXCR4, CYP11A1, CYP1B1, CYP27B1, CYP4V2, DAPL1, DBP, DCBLD2, DCLRE1B, DDIT4, DDIT4L, DENND3, DENND6B, DEPP1, DKK2, DLL4, DNAH11, DNER, DOCK2, DOCK3, DOCK4, DRC7, DSG2, DUSP1, DUSP26, DUSP4, DUSP5, DYNLRB2, DZANK1, DZIP3, EAF1, ECM2, ECRG4, EDEM1, EDNRB, EEPD1, EFCAB14, EFCC1, EFHD1, EFNA4, EFNB2, EGFL8, EGFLAM, EGLN3, EGR1, EHD4, ELL2, ELN, EMID1, ENC1, ENO1, ENO2, ENPEP, ENPP1, ENPP6, ENTPD1, ENTPD4, EPHA7, EPHX1, EPOR, ERBB3, ERC1, ERO1A, ESM1, ESPN, ESR1, ESR2, ETNK2, ETS1, ETV1, ETV3, ETV4, EVI2B, EXTL3, F13A1, F2RL1, FABP7, FADS3, FAHD2A, FAM13A, FAM13C, FAM180A, FAM20A, FAM216B, FAM219A, FAM43A, FAP, FARP2, FATE1, FBLN5, FBLN7, FBP2, FBXL18, FBXL22, FBXO44, FCER1G, FCGR3A, FDXR, FERMT1, FGF12, FGF13, FGF23, FGFR4, FGL1, FGL2, FHIP1A, FLT1, FLVCR2, FMN1, FMNL1, FNDC1, FNIP2, FOLR2, FOS, FOSB, FOSL1, FOXL2, FREM1, FRK, FRRS1, FRZB, FSCN1, FST, FURIN, FXYD1, FYB1, FZD1, FZD2, FZD5, FZD6, GADD45B, GAL, GALNT1, GALNT15, GALNT6, GAPDH, GAS2, GATA5, GATM, GBE1, GBP4, GCNT1, GDF11, GDF15, GFAP, GFRA2, GFRA4, GIMAP4, GIMAP7, GJA4, GLDN, GLI1, GLIPR1, GNAO1, GPC1, GPC3, GPC5, GPM6A, GPM6B, GPR107, GPR137B, GPR4, GPR50, GPR68, GPR83, GPRIN3, GRB10, GRB14, GRHL1, GRIA4, GRIP2, GSDME, GSTA1, GSTA2, GSTA5, GSTM1, GTSF1, GUF1, H4C4, HACD4, HAS2, HBM, HES4, HEY1, HFM1, HHIP, HIF1A, HIF3A, HIPK4, HK2, HMGA1, HNMT, HOMER3, HOPX, HOXD10, HPGD, HRC, HS2ST1, HS3ST1, HSD11B1, HSD3B1, HSPA1A, HSPA6, HTR4, HYCC2, HYI, IBSP, IDS, IER3, IFFO2, IFI27, IFI44, IFNAR1, IGF1, IGF2, IGF2BP2, IGF2BP3, IGFBP1, IGFBP2, IGFBP3, IGFBP6, IGIP, IGLON5, IGSF9B, IHH, IL13RA1, IL17RA, IL17RB, IL1RAP, IL20RA, IL33, IL36A, IL4R, IL6, IL6ST, INHA, INSL3, INSYN1, IQGAP2, IRAK1BP1, IRF8, IRS4, ISG15, ISG20, ISLR, ISLR2, ISM1, ITGA2, ITGA5, ITGAL, ITGAV, ITGB2, ITGBL1, ITIH4, ITPK1, JCHAIN, JPH1, JPH4, JSRP1, JUN, KBTBD11, KBTBD12, KCNAB1, KCNB2, KCNE4, KCNJ15, KCNJ2, KCNMA1, KCNMB4, KCNN2, KCNQ1, KIAA0513, KIF19, KIF1A, KIRREL1, KIT, KLF15, KLF4, KLHDC8B, KLHL25, KLHL29, KLHL38, KLK10, KLK12, KRT7, LAMA1, LAMA2, LAMA5, LAMC1, LAMC3, LANCL3, LARGE2, LDHA, LEF1, LGALS4, LGI2, LHCGR, LHX9, LLGL2, LMCD1, LMTK2, LNPEP, LOXL2, LOXL4, LPL, LPP, LRATD1, LRIG3, LRP3, LRRC17, LRRC3B, LRRC8A, LRRC8E, LRRN1, LTB4R, LTB4R2, LTBP4, LTC4S, LUZP1, LVRN, MACROH2A2, MAEL, MAGEE2, MAL, MAL2, MAOB, MAP1A, MAP1LC3C, MAP3K7CL, MAP4K4, MAP6D1, MAP7, MAPK15, MARCHF3, MAST4, MATN2, MDK, MEOX1, MERTK, MFAP2, MFAP4, MFSD12, MGAT4C, MGAT5, MICAL2, MILR1, MKKS, MKNK2, MLF1, MLXIP, MMP1, MMP11, MMP13, MMP14, MMP19, MMP3, MMP9, MNS1, MOB3B, MOK, MPEG1, MPIG6B, MPP2, MPP7, MRAP2, MRC1, MRTFB, MSC, MSR1, MTARC2, MTUS2, MUSTN1, MX1, MYBPC3, MYH11, MYLIP, MYO1F, MYO5A, MYO5B, MYOC, MYOM1, MYRIP, N4BP2L1, N4BP3, NALCN, NAV3, NCF2, NCKAP1L, NDRG1, NDST1, NECTIN1, NFE2L3, NHERF2, NIBAN1, NIBAN2, NKAIN1, NKD1, NKG7, NKIRAS1, NLRC3, NLRP14, NNAT, NOBOX, NOSTRIN, NOTCH1, NOTCH4, NOX4, NPM2, NPNT, NPTXR, NR0B1, NR2F1, NR4A1, NRARP, NRCAM, NRG2, NRIP2, NRIP3, NRP1, NRTN, NTNG1, NUAK1, NUP210, NXPH4, ODAD2, OLFM2, OLFML1, OLFML2A, OLR1, OMD, OPCML, OSMR, OSR1, OSR2, OTOS, OTUD1, OTULINL, P4HTM, PALD1, PANX1, PAPPA, PARM1, PARVB, PAX8, PCBD1, PCDH1, PCDH12, PCDHGA5, PCSK1N, PCSK2, PCSK4, PCSK6, PDE1B, PDE3A, PDE4B, PDE4C, PDE7B, PDGFRB, PDLIM3, PDLIM5, PEAK1, PECAM1, PENK, PFKFB3, PFKL, PGAM1, PGF, PGK1, PGM2, PGM5, PHACTR3, PHLDA1, PI15, PI16, PIK3CG, PIK3R6, PKIB, PKM, PLAC9, PLAU, PLAUR, PLD5, PLEKHA7, PLEKHG1, PLEKHM1, PLIN2, PLN, PLOD2, PLPP2, PLPP3, PLTP, PLXDC1, PM20D1, PODN, PODXL2, POFUT4, POSTN, PPFIBP2, PPL, PPM1K, PPP1R1A, PPP1R1B, PPP2R2B, PRAG1, PRDM1, PRDM6, PRELP, PREX1, PREX2, PRKAG3, PRKAR2B, PRKCQ, PRND, PROM1, PRR15, PRR5L, PRRX1, PRRX2, PRSS23, PRXL2A, PSD3, PSPH, PSTPIP2, PTCH1, PTCH2, PTN, PTPN22, PTPN5, PTPN6, PTPRC, PTPRE, PTPRJ, PTPRN, PTPRU, PTPRZ1, PTX3, PXMP2, PYROXD2, QPCT, QRFPR, RAB33A, RAB38, RAB7B, RAC3, RADIL, RAI14, RAI2, RALYL, RAMP3, RANGRF, RAPGEF5, RAPH1, RASAL2, RASGEF1B, RASL11A, RASL11B, RASL12, RASSF2, RBFOX3, RCOR1, RELL1, REN, RENBP, RERGL, RFLNB, RGCC, RGMA, RGN, RGS1, RGS11, RGS16, RGS22, RGS4, RHBDF2, RHOU, RIMS1, RNASE6, RND1, RNF128, RNF157, RNF24, ROBO3, RORA, RPL35A, RPRM, RPS6KA2, RRAD, RSAD2, RSPO3, RTKN2, RUNDC3B, RUNX1, RUNX2, RXFP1, RYR1, S100A2, S100A4, S1PR5, SACS, SALL1, SAMSN1, SAT2, SAXO1, SAXO6, SBSPON, SCARA5, SCG2, SCG5, SCN1B, SCN4B, SCN7A, SCUBE2, SDC1, SEL1L, SELP, SEMA3B, SEMA3C, SEMA3F, SEMA6B, SEMA7A, SERPINB6, SERPINB9, SERPINE1, SERPING1, SERTAD4, SFRP2, SFRP4, SFRP5, SFXN3, SH2B3, SH3GL3, SH3PXD2B, SHANK2, SHBG, SHC2, SHC4, SHISA2, SLAMF8, SLC10A4, SLC13A3, SLC15A3, SLC16A3, SLC16A6, SLC19A3, SLC1A5, SLC20A2, SLC23A2, SLC25A33, SLC27A5, SLC2A1, SLC2A13, SLC2A3, SLC2A6, SLC2A9, SLC30A3, SLC35B4, SLC36A1, SLC38A1, SLC39A8, SLC41A1, SLC45A3, SLC45A4, SLC4A11, SLC60A1, SLC6A14, SLC6A17, SLC6A9, SLC7A11, SLC8A3, SLCO2A1, SLCO2B1, SLCO4A1, SLITRK6, SMARCD3, SMIM10, SMOC1, SMOC2, SORL1, SOX18, SOX9, SPHK1, SPI1, SPN, SPP1, SPRED3, SPRY4, SRGN, SRL, SRXN1, SSH2, ST3GAL1, ST8SIA4, STAC, STAC2, STAG3, STAR, STC1, STC2, STEAP1, STK31, STRN, STUM, SUSD1, SUSD2, SUSD4, SUSD6, SVEP1, SYCP3, SYN1, SYNDIG1, SYNPO, TAC3, TAF1A, TAGAP, TBC1D8B, TBC1D9, TBXAS1, TCEA3, TCF4, TDRD5, TEAD4, TENM4, TESC, TET3, TEX15, TGFB1, THBS4, THY1, TIPARP, TIPE1, TLL2, TM6SF2, TMC5, TMC7, TMED8, TMEM100, TMEM132E, TMEM158, TMEM163, TMEM190, TMEM229B, TMEM25, TMEM26, TMEM63B, TMEM8B, TNFAIP2, TNFAIP6, TNFRSF11B, TNFRSF21, TNFRSF6B, TNFSF18, TNFSF4, TNNI1, TNXB, TOR1AIP2, TOX, TP53I11, TP53INP2, TPPP3, TRAM2, TREM1, TRIB2, TRIB3, TRIM16, TRIM9, TRPM2, TSC22D3, TSPAN11, TSPAN18, TSPAN33, TST, TTYH2, TUBB3, TUBB4A, TXNIP, TXNRD1, UBD, UBTD1, UGT8, UHMK1, UNC13C, UNC5B, UNC80, UPK1B, UPP1, VASH1, VEGFA, VGF, VGLL3, VIPR2, VLDLR, VNN1, VPS9D1, VSTM2L, VWA5A, VWF, WASF3, WBP1L, WDFY4, WDR97, WFIKKN2, WIPF3, WNT2, WNT6, WSCD1, XCL1, XYLT1, ZBTB42, ZBTB7B, ZDHHC7, ZFYVE26, ZMAT3, ZMAT4, ZNF32, ZNF395, ZNF516, ZP2, ZP3, ZP4, ZSCAN23
Column: 10815_2024_3038_MOESM1_ESM.xlsx-DEGs_in_VTC_vs_VT-Unnamed_1

Genes (19): APCDD1, AXIN2, CCND1, CTNND2, FRZB, FZD1, FZD2, GSK3B, JUN, LEF1, NKD1, RAC3, RSPO3, SFRP2, SFRP4, SFRP5, WNT11, WNT2, WNT6
Column: 10815_2024_3038_MOESM3_ESM.xlsx-WNT_DEGs_in_VT_vs_FT-Unnamed_1; 10815_2024_3038_MOESM3_ESM.xlsx-WNT_DEGs_in_VTC_vs_FTC-Unnamed_1; 10815_2024_3038_MOESM3_ESM.xlsx-WNT_DEGs_in_FTC_vs_FT-Unnamed_1; 10815_2024_3038_MOESM3_ESM.xlsx-WNT_DEGs_in_VTC_vs_VT-Unnamed_1

Genes (12): ADCY5, ADCY8, BMP6, CYP11A1, CYP1A1, HSD17B1, HSD3B1, IGF1, INSR, LHCGR, PLA2G4A, STAR
Column: 10815_2024_3038_MOESM4_ESM.xlsx-OS_DEGs_in_VT_vs_FT-Unnamed_1; 10815_2024_3038_MOESM4_ESM.xlsx-OS_DEGs_in_VTC_vs_FTC-Unnamed_1; 10815_2024_3038_MOESM4_ESM.xlsx-OS_DEGs_in_FTC_vs_FT-Unnamed_1; 10815_2024_3038_MOESM4_ESM.xlsx-OS_DEGs_in_VTC_vs_VT-Unnamed_1

Paper: PMC11052753
